Paper: PMC8712770 (part 5 of 5)
Source: Rummagene, which extracts columns of genes from supplementary tables. Genes are given as human symbols even where the study used another organism, and not in the table's order.

Column: Table4.XLSX-GvM-gene_name_x
Caption: Click here for additional data file
Genes (971): ABCA1, ABCA8, ABCC3, ABCC9, ABCG1, ACAP1, ACKR3, ACTA2, ACTC1, ACTG2, ACVR2B, ADA, ADAM20, ADAM33, ADAMTS1, ADAMTS15, ADAMTS2, ADAMTS5, ADAMTS8, ADAMTSL1, ADAMTSL2, ADAMTSL3, ADCY1, ADCY2, ADGRL4, ADM2, ADRA2A, ADRA2C, AFAP1, AGT, AHNAK, AHNAK2, AHRR, AIF1L, AK4, AKAP5, ALDH1A3, ALDH1B1, ALDH1L2, ALDH3B1, ALPL, AMOTL2, ANGPTL4, ANGPTL7, ANKRD1, ANOS1, ANXA11, ANXA3, ANXA8L1, AOPEP, AOX1, AP1M2, AP1S3, APBB2, APELA, APOL2, AQP1, AQP4, AQP5, ARHGAP22, ARHGAP8, ARHGEF16, ARHGEF3, ARHGEF37, ARID3A, ARID3B, ARID5B, ARK2C, ARL17A, ARRDC4, ARSJ, ASPNAT, ATL3, ATOH8, ATP10A, ATP2A3, ATP6V1C2, AXL, B3GNT9, BACE2, BCAM, BDNF, BGN, BLID, BMP4, BMP6, BRINP1, BST1, C12orf75, C16orf54, C17orf107, C1QTNF1, C1R, C1orf198, C2orf66, C3AR1, C3orf70, C4A, C4B, C5orf46, C6orf132, C7, CACNB3, CADM3, CALB1, CALB2, CALD1, CALHM5, CALN1, CAPN6, CARNS1, CAV2, CAVIN1, CAVIN2, CBLC, CCDC80, CCDC9B, CCIN, CCL2, CCL26, CCN1, CCN2, CCND2, CD200, CD274, CD55, CD9, CDC25B, CDC42EP1, CDC42EP3, CDH1, CDH3, CDH7, CDK18, CDR2, CEMIP, CFI, CHAC1, CHD7, CHDH, CHI3L1, CHRFAM7A, CHRNA3, CHRNA7, CHST6, CILP2, CITED2, CKB, CLDN2, CLIC6, CLIP4, CLMB, CLSTN2, CLU, CMKLR1, CMKLR2, CNN1, CNN3, CNTN1, CNTN6, COL11A2, COL12A1, COL13A1, COL14A1, COL15A1, COL1A1, COL1A2, COL4A1, COL4A3, COL4A4, COL4A6, COL8A1, COL8A2, COL9A2, COL9A3, COMTD1, COPZ2, CPA4, CPAMD8, CPT1A, CPXM1, CPZ, CRABP2, CRB2, CREB3L1, CRIPTO, CRISPLD2, CRY1, CRYBA1, CRYBB2, CRYM, CSDC2, CSPG5, CSRP1, CSRP2, CST6, CTF1, CTIF, CTSC, CTSH, CTSV, CTTNBP2, CUX2, CXCL1, CXCL10, CXCL13, CXCL5, CXCL6, CXXC4, CYBA, CYBRD1, DAAM2, DACH2, DACT1, DACT2, DAG1, DAP, DAPK1, DCBLD2, DCDC2, DCLK2, DCN, DEPDC7, DEPTOR, DES, DGKI, DHRS3, DIPK1A, DIRAS1, DIRAS2, DKK2, DMD, DMKN, DNAI3, DNAJB4, DNASE2, DNMT3B, DOCK10, DOK7, DPP10, DPP4, DRC11, DSC3, DSP, DSTN, DTX4, DUSP4, DUSP6, DUSP8, ECHDC2, ECM1, ECRG4, EDIL3, EDN1, EDN2, EDNRA, EFHD1, EFNA1, EFNA5, EFNB2, EGLN3, EHD2, ELN, ELOVL7, EMILIN2, ENPP5, ENTREP1, EPAS1, EPDR1, EPHA4, EPHA5, EPPK1, ERG, ETV1, ETV4, ETV5, EVA1C, EVI2A, EVI2B, EXPH5, EXT1, EZR, F13A1, FADS3, FAH, FAM110C, FAP, FBLN5, FBN1, FBXL8, FBXO32, FGF18, FGF5, FGF8, FHIP1A, FHL1, FHL2, FIBIN, FILIP1, FILIP1L, FLNB, FLT1, FMN2, FMO1, FNDC1, FNDC5, FOS, FOXB1, FOXC2, FOXD1, FOXD4L4, FOXD4L5, FOXJ1, FOXL2NB, FOXN3, FRY, FRZB, FSIP2, FSTL1, FSTL3, FXYD7, GADD45B, GAL, GAL3ST3, GALM, GALNT1, GALNT14, GALNT15, GALNT17, GALNT5, GARRE1, GAS1, GAS6, GASK1A, GASK1B, GATA6, GATM, GBP1, GCNT1, GDF6, GDPD5, GFOD1, GFPT1, GFRA2, GJC1, GJC2, GLIPR1, GLIPR1L1, GLIPR2, GLIS2, GLP1R, GLRB, GLS, GNRHR, GPC4, GPD1L, GPM6A, GPR143, GPR160, GPR17, GPR176, GPR18, GPR183, GPR3, GPR34, GPR52, GPR63, GPR87, GPRC5A, GPRIN2, GRB7, GREB1, GREB1L, GREM1, GREM2, GRHL2, GRIA4, GRID2, GRIK2, GRM4, GSG1L, GUCA1A, GUCA1B, GUCY1A2, GXYLT2, GYPC, GZMA, H1-1, H4C13, HACD1, HACD2, HAS2, HAS3, HEG1, HERC5, HES3, HES6, HEY1, HIVEP1, HMCN1, HMGA2, HOXB2, HOXB3, HR, HRH2, HSD17B6, HSPB6, HSPB7, HSPG2, HTATIP2, HTR1D, HTR7, HTRA3, ID4, IFITM10, IGFBP3, IGFBP4, IGFBP6, IGFBP7, IGFL2, IGFL3, IL17RD, IL27RA, IL34, IL4R, IMPA2, INF2, INHBA, INHBB, INSM1, INSYN2B, IQCN, IRAG1, IRF6, IRX3, IRX5, ITGA11, ITGA3, ITGA8, ITGB4, ITPR1, JAG1, JARID2, JDP2, JPH2, KCNB2, KCND3, KCNE4, KCNJ12, KCNK6, KCNMB1, KCNN1, KCNN2, KCNQ5, KCNV2, KCTD12, KCTD20, KCTD4, KDELR3, KIAA0040, KIRREL2, KIT, KLF2, KLHDC8A, KLHL30, KLRG1, KRT17, KRT19, KRT7, KRT8, KRT80, L1CAM, LAD1, LAMC2, LAMC3, LANCL2, LAYN, LBH, LDLRAD3, LDLRAD4, LEFTY2, LEMD1, LEPR, LGI1, LHFPL1, LIF, LIMCH1, LIMS2, LIN28B, LMCD1, LMO7, LMOD1, LOX, LPCAT2, LPGAT1, LRATD2, LRRC15, LRRC32, LRRC7, LSAMP, LTBP1, LTBP3, LTBR, LUM, LURAP1, LXN, LYNX1, MAFB, MAL2, MALL, MAMDC2, MAP1LC3C, MAP2, MAP2K6, MAP3K5, MAP3K7CL, MCAM, MCU, MEDAG, MEIS1, MEIS2, MET, MFAP5, MGAT4A, MGP, MICB, MKX, MLC1, MMP13, MMP23B, MMP24, MMP25, MMP9, MN1, MOCOS, MORC4, MOV10L1, MPP1, MPP7, MPPED2, MRGPRF, MSC, MSLN, MSRB3, MSX1, MT-ND3, MT1E, MT1G, MT1X, MTSS2, MTURN, MTUS2, MYADM, MYH11, MYL4, MYL7, MYL9, MYLK, MYO1D, MYO1E, MYOCD, NACC2, NALCN, NAV2, NBL1, NCALD, NCOA7, NDNF, NDST1, NDST4, NECAB2, NEDD9, NELL1, NELL2, NETO1, NETO2, NEURL1B, NEXN, NFIB, NFIC, NFIX, NGF, NGFR, NKX3-2, NNMT, NOG, NPAS2, NPR3, NPY2R, NR1H4, NR4A1, NR5A2, NRG3, NRIP1, NTF3, NTN4, NTRK3, NUAK1, NUDT18, NUDT4, NUDT4B, NUPR1, NXN, NXPE4, NXPH4, ODAD2, OLFM3, OLFML2A, OLFML2B, OLFML3, OMG, OR13H1, OSBPL10, OSR1, OTX2, OVCH2, OXTR, P4HA3, PADI2, PALLD, PALM, PALMD, PAPPA, PAQR5, PCDH1, PCDH10, PCDH17, PCDH8, PCDHB5, PCDHGA11, PCDHGB7, PCDHGC4, PCGF5, PDCD1LG2, PDE4DIP, PDE5A, PDGFRL, PDIA5, PDK4, PDLIM2, PDLIM3, PDZD2, PDZRN3, PEA15, PENK, PER3, PGAP4, PGF, PGM1, PHETA2, PHLDB2, PID1, PIEZO2, PIK3C2B, PIM1, PIP5K1B, PKP2, PLAAT3, PLAC9, PLCE1, PLCL1, PLEKHA2, PLEKHA7, PLEKHH2, PLK2, PLOD2, PLPPR2, PLPPR4, PLSCR4, PODNL1, PODXL, POSTN, POU3F1, POU3F3, POU5F1B, PPARA, PPIC, PPP1R12B, PPP1R13L, PPP1R14A, PPP1R14C, PPP1R16B, PPP1R17, PPP1R3C, PRDM8, PRICKLE1, PRIMA1, PRKAG2, PRKCB, PRKD1, PROM1, PROSER2, PRR15, PRR16, PRSS12, PRSS23, PRSS51, PRTG, PRUNE2, PTGER2, PTGIS, PTHLH, PTK2B, PTPRZ1, PVALB, PXDC1, PXDNL, PYCR1, PYGL, QPCT, RAB11FIP1, RAB11FIP5, RAB17, RAB23, RAB30, RAB39A, RAB9B, RAP1GAP, RAPGEF5, RARA, RARB, RARG, RARRES2, RASAL1, RASGRF2, RASGRP2, RASSF2, RBP1, RCAN1, RCN3, RECK, RET, RFLNA, RGCC, RGL3, RGS10, RGS17, RGS20, RGS4, RGS5, RGS7BP, RGS9, RHOB, RHPN2, RIMS1, RIMS3, RIPOR2, RND1, RND2, RNF152, RNF207, RNF212, RNF212B, ROR1, RRAGD, RSPO3, RSPO4, RTN4RL1, RUNX1T1, S100A6, S100B, S1PR5, SAMD11, SBSPON, SCARA3, SCGB3A2, SCN5A, SCNN1A, SCUBE3, SCX, SDC2, SDC4, SDK2, SEC14L6, SELENOM, SELENOP, SEMA3B, SERPINE1, SERPINE2, SERTAD4, SFRP4, SGCD, SGCG, SGMS2, SH2D3A, SH2D4A, SH3BP1, SH3PXD2A, SHOC1, SHROOM3, SIGLEC15, SIM2, SIRPA, SIX2, SLC12A8, SLC15A1, SLC15A2, SLC16A12, SLC17A5, SLC17A8, SLC17A9, SLC19A3, SLC1A1, SLC1A4, SLC1A6, SLC22A5, SLC23A2, SLC25A20, SLC25A35, SLC27A6, SLC29A1, SLC2A12, SLC30A1, SLC35F3, SLC37A1, SLC40A1, SLC43A2, SLC46A3, SLC4A2, SLC4A4, SLC5A3, SLC6A1, SLC6A17, SLC6A6, SLC7A5, SLCO1A2, SLIT3, SLITRK1, SLITRK5, SMAD6, SMAD9, SMCO3, SMOC2, SMPDL3B, SNCAIP, SNX3, SOCS2, SOCS5, SORBS2, SORT1, SOX3, SPARC, SPATA25, SPEG, SPNS2, SPON2, SPP1, SPRED1, SPRED2, SPSB1, SSC4D, SST, ST3GAL5, ST6GALNAC5, STARD5, STAT4, STC1, STC2, STEAP1, STK38L, STOX1, STX19, STXBP6, SUCLA2, SUGCT, SULT1E1, SVEP1, SYNC, SYNJ2, SYNPO, SYNPO2, SYT15, SYT17, SYTL2, TAGLN, TAS2R43, TBC1D12, TBC1D8B, TBX18, TBX2, TC2N, TCEA3, TCEAL2, TENT5A, TENT5B, TERT, TEX15, TGFB1, TGFB2, TGM1, TGM2, THBD, THBS2, THRA, THSD4, THSD7A, TINAGL1, TJP3, TLE5, TMBIM1, TMC6, TMCC2, TMEM119, TMEM121B, TMEM125, TMEM130, TMEM139, TMEM178A, TMEM278, TMEM47, TMPRSS11D, TNFRSF12A, TNFRSF9, TNFSF11, TNNC1, TNNI1, TNNT2, TNS1, TPM1, TPM2, TRABD2B, TRAF5, TRAM1, TRIB2, TRIM6, TRIM71, TSC22D2, TSLP, TSPAN15, TSPAN18, TSPAN2, TSPAN7, TSPO, TTC9, TUB, TUBA4A, TUFT1, TXNIP, UBA7, UCHL1, UCP2, UNC13A, UNC5A, USP2, USP53, UST, VAT1L, VGF, VGLL3, VLDLR, VMP1, VSTM2L, WDR25, WDR86, WFS1, WNT11, WNT2B, WNT5A, WNT5B, WWC1, XDH, YPEL2, ZBTB18, ZBTB46, ZBTB47, ZFP36, ZNF385D, ZNF503, ZNF518A, ZNF521, ZNF860

Column: Table4.XLSX-DvM-gene_id
Caption: Click here for additional data file
Genes (465): ABAT, ABCA8, ABCC3, ABCC9, ABCG1, ACADVL, ACBD4, ACTC1, ADAM33, ADAMTS15, ADAMTS2, ADAMTS3, ADAMTS5, ADAMTS8, ADAMTSL3, ADGRG2, ADGRL4, ADRA2A, AGT, AK4, AKAP5, ALDH3B1, ALDOC, ANGPTL4, ANGPTL7, ANK2, ANXA11, ANXA8L1, APCDD1, APOL2, APOL4, ARHGAP22, ARHGEF25, ARHGEF3, ARK2C, ASAP3, ASPNAT, ATOH8, ATP10A, ATP1A3, AXIN2, B4GALNT3, BAALC, BDKRB2, BHLHE41, BMP4, BRINP1, C1QTNF1, C1R, C1RL, C1S, C1orf94, C4A, C4B, CA11, CACNA1B, CACNA1C, CACNB3, CADM3, CADPS, CAMK2N1, CAMKV, CAPN6, CBLN1, CCDC85C, CCL2, CD9, CDH1, CDH3, CDH7, CDH8, CDO1, CFI, CHDH, CHI3L1, CHRNA3, CHST8, CILP2, CLDN2, CLSTN2, CLTCL1, CLU, CLUL1, CMKLR1, CNKSR1, CNR1, CNTN1, CNTNAP1, CNTNAP3, CNTNAP3B, COL14A1, COL4A3, COLEC12, COPZ2, CPA4, CPAMD8, CPNE7, CPT1A, CPZ, CRABP2, CRISPLD2, CSDC2, CST6, CTH, CTSF, CYGB, DACT2, DCDC1, DCLK1, DCLK2, DCN, DGKI, DHRS3, DKK1, DMKN, DNASE2, DOCK4, DPP10, DPP4, DRC11, DTX3L, DTX4, DUSP2, DUSP4, ECH1, ECHDC2, ECRG4, EDNRB, EFHD1, EGLN3, EGR1, ELN, ELOVL7, EMILIN3, ENTREP1, EPCIP, EPS8L2, ERICH2, F13A1, FABP4, FAM110C, FAM89A, FANK1, FAP, FBLN5, FBLN7, FBXO32, FGF8, FGFBP3, FGFR4, FHL2, FILIP1, FILIP1L, FLT1, FMO1, FNDC1, FNDC5, FOS, FOXJ1, FOXL2NB, FOXO1, FSTL3, GABRE, GAL3ST3, GALM, GALNT15, GALNT16, GALNT17, GALNT5, GAS6, GATM, GBP2, GDF6, GDPD2, GFRA1, GLIPR1, GNAL, GNB1L, GPM6A, GPRC5A, GREB1, GREB1L, GRM4, GSDMD, GUCA1A, GUCY1A1, HAS3, HERC6, HES3, HEY1, HLA-B, HR, HSPB7, HUNK, ICAM1, ID3, ID4, IFI6, IFIH1, IGFBP4, IGFBP6, IGFL2, IGFL3, IGLON5, IL1R1, IL32, IMPA2, IQGAP2, IRAG1, IRF6, ISYNA1, ITGA8, ITGB4, JAG1, JPH4, KANK4, KCNE4, KCNH1, KCNJ2, KCNJ6, KCNK6, KCNT2, KCTD12, KDR, KIAA1755, KIF21B, KIT, KITLG, KLF2, KLF9, KLHL14, KRT19, LAMC3, LAYN, LBH, LCTL, LEPR, LIMCH1, LIN28B, LMOD1, LMX1B, LOXL4, LPGAT1, LRRC2, LRRC7, LRRC8C, LTBP1, LTBP3, LXN, LY6H, MAL2, MALL, MAP1LC3C, MAP2, MAP3K5, MAP3K6, MAP3K8, MATN2, MEDAG, MEIS1, MEIS2, MFAP5, MGP, MKX, MLC1, MME, MMP13, MORC4, MOXD1, MPPED2, MRGPRF, MSX1, MX1, MYH11, MYL7, MYLK, MYLK2, MYOCD, NAV2, NDNF, NEGR1, NELL2, NFIX, NGF, NID2, NKAIN1, NMU, NPR3, NR1H4, NRG3, NSG1, NTN1, NTN4, NTRK2, NTRK3, NUP210, OAS3, OPRD1, OSR1, OXTR, P4HA3, PADI2, PAG1, PALMD, PAMR1, PAPLN, PARP9, PATJ, PCSK9, PDE3A, PDE5A, PDE7B, PDGFRL, PDK4, PDZD2, PDZRN3, PENK, PGF, PI15, PIP5KL1, PKP2, PLAAT4, PLAAT5, PLEKHA7, PLEKHG4, PLEKHH1, PLEKHH2, PLK2, PLPPR1, PLPPR4, PLSCR4, POSTN, POU2F2, POU6F2, PPP1R14A, PPP1R17, PPP1R3C, PRDM8, PRKD1, PRR15, PRSS12, PSMB8, PSME1, PTCH1, PTGER2, PTGIS, PTH1R, PTK6, PTN, PYGM, RARB, RARG, RASGRP2, RASSF2, RBM47, RBP1, RBP5, RCOR2, RET, RGS20, RGS4, RGS5, RGS7BP, RGS9, RHPN2, RIPOR2, RIPPLY1, RNF152, RNF207, RTL5, RUNX1T1, SAMD11, SAMHD1, SBSPON, SCARA3, SCD, SCNN1A, SCUBE3, SDC4, SEMA3B, SFRP4, SH2D4A, SHISA2, SHISAL1, SLC12A7, SLC12A8, SLC15A1, SLC15A2, SLC16A12, SLC16A9, SLC17A8, SLC19A3, SLC1A1, SLC22A3, SLC25A20, SLC25A35, SLC2A12, SLC35F3, SLC40A1, SLC4A4, SLIT3, SLITRK1, SMAD6, SMAD9, SMOC2, SNAP25, SNCAIP, SPATA18, SPINT1, SPMIP4, SPTLC3, STING1, STOX1, SULF1, SULF2, SULT1E1, SYNE3, SYT15, SYT17, SYT7, TAP1, TAS1R3, TC2N, TCAP, TEX15, TFPI2, TGM1, THBD, THSD4, THSD7A, TINAGL1, TLCD4, TMCO4, TMEFF2, TMEM125, TMT1A, TNFRSF9, TNFSF12, TNNT2, TPD52L1, TPP1, TPPP3, TRABD2B, TRAF1, TRIM47, TRIM71, TSLP, TUNAR, UBA7, UBASH3B, UNC13A, VAT1L, VEGFA, VGF, VSTM2L, VWDE, WDR86, WNT11, WNT2B, WSCD2, WWC1, ZC3HAV1, ZNF385D, ZNF488, ZNF503

Column: Table4.XLSX-DvM-gene_name_x
Caption: Click here for additional data file
Genes (466): ABAT, ABCA8, ABCC3, ABCC9, ABCG1, ACADVL, ACBD4, ACTC1, ADAM33, ADAMTS15, ADAMTS2, ADAMTS3, ADAMTS5, ADAMTS8, ADAMTSL3, ADGRG2, ADGRL4, ADRA2A, AGT, AK4, AKAP5, ALDH3B1, ALDOC, ANGPTL4, ANGPTL7, ANK2, ANXA11, ANXA8L1, APCDD1, APOL2, APOL4, ARHGAP22, ARHGEF25, ARHGEF3, ARK2C, ASAP3, ASPNAT, ATOH8, ATP10A, ATP1A3, AXIN2, B4GALNT3, BAALC, BDKRB2, BHLHE41, BMP4, BRINP1, C1QTNF1, C1R, C1RL, C1S, C1orf94, C4A, C4B, CA11, CACNA1B, CACNA1C, CACNB3, CADM3, CADPS, CAMK2N1, CAMKV, CAPN6, CBLN1, CCDC85C, CCL2, CD9, CDH1, CDH3, CDH7, CDH8, CDO1, CFI, CHDH, CHI3L1, CHRNA3, CHST8, CILP2, CLDN2, CLSTN2, CLTCL1, CLU, CLUL1, CMKLR1, CNKSR1, CNR1, CNTN1, CNTNAP1, CNTNAP3, CNTNAP3B, COL14A1, COL4A3, COLEC12, COPZ2, CPA4, CPAMD8, CPNE7, CPT1A, CPZ, CRABP2, CRISPLD2, CSDC2, CST6, CTH, CTSF, CYGB, DACT2, DCDC1, DCLK1, DCLK2, DCN, DGKI, DHRS3, DKK1, DMKN, DNASE2, DOCK4, DPP10, DPP4, DRC11, DTX3L, DTX4, DUSP2, DUSP4, ECH1, ECHDC2, ECRG4, EDNRB, EFHD1, EGLN3, EGR1, ELN, ELOVL7, EMILIN3, ENTREP1, EPCIP, EPS8L2, ERICH2, F13A1, FABP4, FAM110C, FAM89A, FANK1, FAP, FBLN5, FBLN7, FBXO32, FGF8, FGFBP3, FGFR4, FHL2, FILIP1, FILIP1L, FLT1, FMO1, FNDC1, FNDC5, FOS, FOXJ1, FOXL2NB, FOXO1, FSTL3, GABRE, GAL3ST3, GALM, GALNT15, GALNT16, GALNT17, GALNT5, GAS6, GATM, GBP2, GDF6, GDPD2, GFRA1, GLIPR1, GNAL, GNB1L, GPM6A, GPRC5A, GREB1, GREB1L, GRM4, GSDMD, GUCA1A, GUCY1A1, HAS3, HERC6, HES3, HEY1, HLA-B, HR, HSPB7, HUNK, HYDIN, ICAM1, ID3, ID4, IFI6, IFIH1, IGFBP4, IGFBP6, IGFL2, IGFL3, IGLON5, IL1R1, IL32, IMPA2, IQGAP2, IRAG1, IRF6, ISYNA1, ITGA8, ITGB4, JAG1, JPH4, KANK4, KCNE4, KCNH1, KCNJ2, KCNJ6, KCNK6, KCNT2, KCTD12, KDR, KIAA1755, KIF21B, KIT, KITLG, KLF2, KLF9, KLHL14, KRT19, LAMC3, LAYN, LBH, LCTL, LEPR, LIMCH1, LIN28B, LMOD1, LMX1B, LOXL4, LPGAT1, LRRC2, LRRC7, LRRC8C, LTBP1, LTBP3, LXN, LY6H, MAL2, MALL, MAP1LC3C, MAP2, MAP3K5, MAP3K6, MAP3K8, MATN2, MEDAG, MEIS1, MEIS2, MFAP5, MGP, MKX, MLC1, MME, MMP13, MORC4, MOXD1, MPPED2, MRGPRF, MSX1, MX1, MYH11, MYL7, MYLK, MYLK2, MYOCD, NAV2, NBL1, NDNF, NEGR1, NELL2, NFIX, NGF, NID2, NKAIN1, NMU, NPR3, NR1H4, NRG3, NSG1, NTN1, NTN4, NTRK2, NTRK3, NUP210, OAS3, OPRD1, OSR1, OXTR, P4HA3, PADI2, PAG1, PALMD, PAMR1, PAPLN, PARP9, PATJ, PCSK9, PDE3A, PDE5A, PDE7B, PDGFRL, PDK4, PDZD2, PDZRN3, PENK, PGF, PI15, PIP5KL1, PKP2, PLAAT4, PLAAT5, PLEKHA7, PLEKHG4, PLEKHH1, PLEKHH2, PLK2, PLPPR4, PLSCR4, POSTN, POU2F2, POU6F2, PPP1R14A, PPP1R17, PPP1R3C, PRDM8, PRKD1, PRR15, PRSS12, PSMB8, PSME1, PTCH1, PTGER2, PTGIS, PTH1R, PTK6, PTN, PYGM, RARB, RARG, RASGRP2, RASSF2, RBM47, RBP1, RBP5, RCOR2, RET, RGS20, RGS4, RGS5, RGS7BP, RGS9, RHPN2, RIPOR2, RIPPLY1, RNF152, RNF207, RTL5, RUNX1T1, SAMD11, SAMHD1, SBSPON, SCARA3, SCD, SCNN1A, SCUBE3, SDC4, SEMA3B, SFRP4, SH2D4A, SHISA2, SHISAL1, SLC12A7, SLC12A8, SLC15A1, SLC15A2, SLC16A12, SLC16A9, SLC17A8, SLC19A3, SLC1A1, SLC22A3, SLC25A20, SLC25A35, SLC2A12, SLC35F3, SLC40A1, SLC4A4, SLIT3, SLITRK1, SMAD6, SMAD9, SMOC2, SNAP25, SNCAIP, SPATA18, SPINT1, SPMIP4, SPTLC3, STING1, STOX1, SULF1, SULF2, SULT1E1, SYNE3, SYT15, SYT17, SYT7, TAP1, TAS1R3, TC2N, TCAP, TEX15, TFPI2, TGM1, THBD, THSD4, THSD7A, TINAGL1, TLCD4, TMCO4, TMEFF2, TMEM125, TMT1A, TNFRSF9, TNFSF12, TNNT2, TPD52L1, TPP1, TPPP3, TRABD2B, TRAF1, TRIM47, TRIM71, TSLP, TUNAR, UBA7, UBASH3B, UNC13A, VAT1L, VEGFA, VGF, VSTM2L, VWDE, WDR86, WNT11, WNT2B, WSCD2, WWC1, ZC3HAV1, ZNF385D, ZNF488, ZNF503

Column: Table6.XLSX-Cluster_1-gene_id
Caption: Click here for additional data file
Genes (463): ABCC10, ABHD14A, ABHD15, ABHD16A, ACAP3, ACTR10, AFF4, AGO3, AGRN, AKAP13, AKR7A3, ALG14, ALG9, ANKAR, ANKRD13D, ANKRD52, ANXA1, AP1M1, AP5S1, APBB3, APP, APPBP2, APPL2, ARB2A, ARHGAP21, ARHGAP24, ARHGEF12, ARHGEF17, ARL10, ARMCX3, ARMCX6, ASB8, ASH1L, ASXL1, ATAT1, ATF6, ATF6B, ATG2A, ATG4A, ATN1, ATOSA, ATOSB, ATP6AP1, ATP9A, ATRN, ATXN1, AZIN2, BACE1, BBS2, BCL2L2, BCL7C, BMI1, BMPR2, BORCS7, BRD10, BRD3OS, BRF1, BTBD6, BTN2A1, C2CD2L, C3orf62, C5orf24, CALCOCO1, CAMSAP2, CAPN7, CAPS, CARD8, CARF, CASP2, CC2D1B, CCDC50, CCDC57, CCDC92, CCNG2, CCNL2, CD160, CD37, CD99L2, CDC27, CDK19, CDKN2D, CFLAR, CHKB, CHMP3, CHMP4A, CHURC1, CIC, CLCN7, CLK1, CLN5, CMTM1, COLQ, COMMD3, COQ9, CPQ, CRTC1, CRTC2, CRTC3, CSNK1G1, CST3, CYB561D1, CYB5D2, CYB5R1, CYP2D6, CYTH2, DAZAP2, DCAF10, DCAF5, DCDC2B, DCTN3, DDHD2, DGKQ, DHRS1, DMPK, DMWD, DNAAF9, DNAJB12, DNASE1, DPH1, DUSP28, DVL3, EEA1, ELMOD3, ERBIN, ERCC5, ERCC6, ERGIC2, ERMAP, ERMARD, ERVK3-1, EVC, EVI5, EXOC3, EXOC7, FAABTP, FAM114A2, FAM120B, FAM161B, FAM168A, FAM229B, FBRS, FBXL17, FBXL20, FBXL7, FBXO4, FBXO8, FCHSD2, FERRY3, FKBP6, FTO, FYTTD1, FZR1, GABPB2, GALT, GATAD2B, GIT2, GNPDA2, GNS, GOLGA1, GOLGA8N, GOLGA8O, GOLGA8Q, GOLGA8R, GOLGB1, GPATCH11, GPT, GRK4, GRK5, GSK3B, GSTK1, HCFC2, HEATR5B, HECTD4, HIPK3, HOOK3, HP1BP3, HYCC2, IAH1, IFNAR1, IFT46, IL11RA, IL6ST, ING4, INO80B, INSIG2, ITFG1, ITPRID2, KATNAL1, KCTD13, KCTD18, KDM6B, KIAA1328, KIAA1614, KIDINS220, KLHDC1, KLHL17, KLHL22, KLHL27, KMT2C, KMT2E, KRABD4, LAMP2, LATS1, LENG8, LEPROT, LGALS8, LIME1, LINS1, LIX1L, LMBR1L, LMF1, LNPEP, LONP2, LPXN, LRCH4, LRRC27, LRRC41, LZTR1, MAGED1, MAGEH1, MAN1A2, MAP3K2, MAPK8IP3, MAPKBP1, MAPRE3, MARF1, MASP2, MAU2, MBD2, MBD5, MBD6, MBNL2, MBOAT2, MED15, MED23, MEGF8, MGAT4B, MIB2, MIDEAS, MIGA1, MINDY3, MLLT6, MOB3A, MON2, MTCL2, MTERF2, MTFR1L, MTHFSD, MXD4, MXI1, MXRA8, MYH7B, MZF1, NAALADL2, NBPF11, NBPF12, NBPF15, NBPF20, NBPF26, NBPF8, NBPF9, NCOA1, NCOA6, NCSTN, NDFIP1, NF1, NIPSNAP3A, NISCH, NMNAT1, NPHP3, NPIPA7, NRBP2, NRSN2, NUMA1, NXF1, OCRL, OSBPL7, PACS1, PACS2, PARP6, PCDHB10, PCDHB2, PCDHGB4, PCMTD1, PDK2, PEX11B, PHC3, PHF20L1, PIGG, PIGQ, PIGS, PJA2, PKD1, PLEKHG2, PLGLB1, PLGLB2, PLXNB2, PNRC1, POFUT4, POLK, POLR3GL, PPDPF, PPP1R15A, PPP3CC, PPP6R2, PRAF2, PRDM2, PRKACA, PRKAR1A, PRKCE, PRMT2, PTPRM, PYGO1, PYROXD2, RAB2B, RAB40B, RAB5B, RABGAP1, RABL2B, RAD52, RAI1, RBM5, RCOR3, RELA, REV3L, RHBDD2, RHOBTB2, RHOBTB3, RILPL1, RIPOR1, RMDN2, RNF103, RNF123, RNFT1, RRAGB, RTL8C, RXRB, SCRN3, SDCCAG8, SEC24B, SEC31B, SECISBP2L, SENP5, SERINC1, SERP2, SESN3, SGSM2, SH2B1, SIRT2, SLC22A17, SLC25A46, SLC27A1, SLC6A16, SLC9B2, SMAP2, SMARCD3, SNAP29, SNX14, SNX19, SOBP, SOS2, SPACA9, SPAG9, SPIRE1, SRR, SSBP4, STAM2, SULT1A3, SYNE1, SYNJ1, SZT2, TAOK3, TBC1D19, TBC1D3, TBC1D3D, TBC1D3E, TBC1D3G, TBC1D3H, TBC1D3I, TBC1D3K, TBC1D9B, TCAF1, TECPR1, TENM3, TEPSIN, TERF2IP, TESK1, TET2, TEX264, THBS3, TIGD6, TK2, TM9SF1, TMEM131, TMEM175, TMEM234, TMEM25, TMEM79, TMEM91, TMUB2, TNRC18, TRAF6, TRIM4, TRIM44, TRIM73, TSC22D4, TSPAN3, TTC28, TTC3, TTLL11, TTLL3, TUBGCP6, TYK2, UBE3B, UBR1, UBR3, UEVLD, USP20, USP38, USP47, VMAC, VPS13B, VPS28, VPS29, VPS39, VPS53, VPS9D1, WDR13, WDR37, XPA, YAF2, YIPF4, YJEFN3, YJU2B, ZDHHC1, ZDHHC24, ZER1, ZFC3H1, ZFHX3, ZFP90, ZMYM5, ZMYND11, ZNF2, ZNF224, ZNF25, ZNF250, ZNF251, ZNF316, ZNF333, ZNF343, ZNF432, ZNF461, ZNF490, ZNF547, ZNF548, ZNF583, ZNF584, ZNF688, ZNF791, ZNF800, ZNF862, ZSWIM8, ZZEF1

Column: Table6.XLSX-Cluster_1-gene_name
Caption: Click here for additional data file
Genes (461): ABCC10, ABHD14A, ABHD15, ABHD16A, ACAP3, ACTR10, AFF4, AGO3, AGRN, AKAP13, AKR7A3, ALG14, ALG9, ANKAR, ANKRD13D, ANKRD52, ANXA1, AP1M1, AP5S1, APBB3, APP, APPBP2, APPL2, ARB2A, ARHGAP21, ARHGAP24, ARHGEF12, ARHGEF17, ARMCX3, ARMCX6, ASB8, ASH1L, ASXL1, ATAT1, ATF6, ATF6B, ATG2A, ATG4A, ATN1, ATOSA, ATOSB, ATP6AP1, ATP9A, ATRN, ATXN1, AZIN2, BACE1, BBS2, BCL2L2, BCL7C, BMI1, BMPR2, BORCS7, BRD10, BRD3OS, BRF1, BTBD6, BTN2A1, C2CD2L, C3orf62, C5orf24, CALCOCO1, CAMSAP2, CAPN7, CAPS, CARD8, CARF, CASP2, CC2D1B, CCDC50, CCDC57, CCDC92, CCNG2, CCNL2, CD160, CD37, CD99L2, CDC27, CDK19, CDKN2D, CFLAR, CHKB, CHMP3, CHMP4A, CHURC1, CIC, CLCN7, CLK1, CLN5, CMTM1, COLQ, COMMD3, COQ9, CPQ, CRTC1, CRTC2, CRTC3, CSNK1G1, CST3, CYB561D1, CYB5D2, CYB5R1, CYP2D6, CYP2D7, CYTH2, DAZAP2, DCAF10, DCAF5, DCDC2B, DCTN3, DDHD2, DGKQ, DHRS1, DMPK, DMWD, DNAAF9, DNAJB12, DNASE1, DPH1, DUSP28, DVL3, EEA1, ELMOD3, ERBIN, ERCC5, ERCC6, ERGIC2, ERMAP, ERMARD, ERVK3-1, EVC, EVI5, EXOC3, EXOC7, FAABTP, FAM114A2, FAM120B, FAM161B, FAM168A, FAM229B, FBRS, FBXL17, FBXL20, FBXL7, FBXO4, FBXO8, FCHSD2, FERRY3, FKBP6, FTO, FYTTD1, FZR1, GABPB2, GALT, GATAD2B, GIT2, GNPDA2, GNS, GOLGA1, GOLGA8N, GOLGA8O, GOLGA8Q, GOLGA8R, GOLGB1, GPATCH11, GPT, GRK4, GRK5, GSK3B, GSTK1, HCFC2, HEATR5B, HECTD4, HIPK3, HOOK3, HP1BP3, HYCC2, IAH1, IFNAR1, IFT46, IL11RA, IL6ST, ING4, INO80B, INSIG2, ITFG1, ITPRID2, KATNAL1, KCTD13, KCTD18, KDM6B, KIAA1328, KIAA1614, KIDINS220, KLHDC1, KLHL17, KLHL22, KLHL27, KMT2C, KMT2E, KRABD4, LAMP2, LATS1, LENG8, LEPROT, LGALS8, LIME1, LINS1, LIX1L, LMBR1L, LMF1, LNPEP, LONP2, LPXN, LRCH4, LRRC27, LRRC41, LZTR1, MAGED1, MAGEH1, MAN1A2, MAP3K2, MAPK8IP3, MAPKBP1, MAPRE3, MARF1, MASP2, MAU2, MBD2, MBD5, MBD6, MBNL2, MBOAT2, MED15, MED23, MEGF8, MGAT4B, MIB2, MIDEAS, MIGA1, MINDY3, MLLT6, MOB3A, MON2, MTCL2, MTERF2, MTFR1L, MTHFSD, MXD4, MXI1, MXRA8, MYH7B, MZF1, NAALADL2, NBPF11, NBPF12, NBPF15, NBPF8, NBPF9, NCOA1, NCOA6, NCSTN, NDFIP1, NF1, NIPSNAP3A, NISCH, NMNAT1, NPHP3, NPIPA7, NRBP2, NRSN2, NUMA1, NXF1, OCRL, OSBPL7, PACS1, PACS2, PANO1, PARP6, PCDHB10, PCDHB2, PCDHGB4, PCMTD1, PDK2, PEX11B, PHC3, PHF20L1, PIGG, PIGQ, PIGS, PJA2, PKD1, PLEKHG2, PLGLB1, PLGLB2, PLXNB2, PNRC1, POFUT4, POLK, POLR3GL, PPDPF, PPP1R15A, PPP3CC, PPP6R2, PRAF2, PRDM2, PRKACA, PRKAR1A, PRKCE, PRMT2, PTPRM, PYGO1, PYROXD2, RAB2B, RAB40B, RAB5B, RABGAP1, RABL2B, RAD52, RAI1, RBM5, RCOR3, RELA, REV3L, RHBDD2, RHOBTB2, RHOBTB3, RILPL1, RIPOR1, RMDN2, RNF103, RNF123, RNFT1, RRAGB, RTL8C, RXRB, SCRN3, SDCCAG8, SEC24B, SEC31B, SECISBP2L, SENP5, SERINC1, SERP2, SESN3, SGSM2, SH2B1, SIRT2, SLC22A17, SLC25A46, SLC27A1, SLC6A16, SLC9B2, SMAP2, SMARCD3, SNAP29, SNX14, SNX19, SOBP, SPACA9, SPAG9, SPIRE1, SRR, SSBP4, STAM2, SULT1A3, SYNE1, SYNJ1, SZT2, TAOK3, TBC1D19, TBC1D3, TBC1D3B, TBC1D3C, TBC1D3E, TBC1D3G, TBC1D3I, TBC1D3K, TBC1D9B, TCAF1, TECPR1, TENM3, TEPSIN, TERF2IP, TESK1, TET2, TEX264, THBS3, TIGD6, TK2, TM9SF1, TMEM131, TMEM175, TMEM234, TMEM25, TMEM79, TMEM91, TMUB2, TNRC18, TRAF6, TRIM4, TRIM44, TRIM73, TSC22D4, TSPAN3, TTC28, TTC3, TTLL11, TTLL3, TUBGCP6, TYK2, UBE3B, UBR1, UBR3, UEVLD, USP20, USP38, USP47, VMAC, VPS13B, VPS28, VPS29, VPS39, VPS53, VPS9D1, WDR13, WDR37, XPA, YAF2, YIPF4, YJEFN3, YJU2B, ZDHHC1, ZDHHC24, ZER1, ZFC3H1, ZFHX3, ZFP90, ZMYM5, ZMYND11, ZNF2, ZNF224, ZNF25, ZNF250, ZNF251, ZNF316, ZNF333, ZNF343, ZNF432, ZNF461, ZNF490, ZNF547, ZNF548, ZNF583, ZNF584, ZNF688, ZNF791, ZNF800, ZNF862, ZSWIM8, ZZEF1

Column: Table6.XLSX-Cluster_3-gene_id
Caption: Click here for additional data file
Genes (156): ADHFE1, AGO4, ALG10B, AMOT, ANKRD26, ARHGEF4, ARL4D, ASTE1, ATP7B, B4GAT1, BBS10, BCL2, BCORL1, BMP7, BTBD8, BTG3, C5, CA8, CABCOCO1, CADM2, CCDC121, CEP290, CEP97, CFAP52, CIBAR1, CIRBP, COL2A1, COL9A1, COQ7, CRYZL1, DGCR6, DMRTC1B, DNAJB14, DNAJC27, DOT1L, EFCAB7, EFNA5, EID2B, ERBB4, FAM236A, FBLN7, FOLR1, FOXN4, GAS1, GDF11, GLI3, GPA33, HFM1, HSD17B14, ICA1L, IDNK, IFT140, IKZF2, IKZF4, ILDR2, KANK4, KCNJ13, KCNJ4, KIF24, KIF27, LAMP3, LMNTD2, LMO3, LRP2, LRRC1, LRRC23, LY6H, MAEL, MAPK8IP2, MATCAP2, MMRN1, MYOCD, NAPEPLD, NEO1, NFRKB, NFYC, NHLRC2, NLGN1, NPY2R, OLFM3, OTUD1, P4HTM, PALS1, PAQR5, PHF10, PLEKHG4B, PM20D2, PMFBP1, PNISR, PPFIA1, PRRT2, PRTFDC1, PTOV1, PYGM, RAB11FIP2, RAD9A, RAP2A, RASA4, RASA4B, RBP7, REM2, RFX3, RICTOR, RLIG1, RWDD3, SAXO4, SDK2, SH3TC2, SKIDA1, SLC16A14, SLC25A27, SMIM10L2B, SNCA, SOX6, SPA17, SPAG16, SPATA7, STON2, SYDE2, SYT9, TEKT2, TGFBR3, TLCD4, TMEFF2, TMEM168, TMEM231, TMEM255A, TMEM88, TNFRSF13C, TNN, TNNC1, TNNI1, TOMM20L, TRIM17, TRIQK, TTBK2, UBE2E3, UVRAG, VEPH1, VTN, WDR17, WDR19, WDSUB1, WSCD2, ZBTB37, ZBTB5, ZC3H12B, ZNF214, ZNF266, ZNF345, ZNF517, ZNF606, ZNF737, ZNF780B, ZNF91, ZSCAN18

Column: Table6.XLSX-Cluster_3-gene_name
Caption: Click here for additional data file
Genes (156): ADHFE1, AGO4, ALG10B, AMOT, ANKRD26, ARHGEF4, ARL4D, ASTE1, ATP7B, BBS10, BCL2, BCORL1, BMP7, BTBD8, BTG3, C2orf81, C5, CA8, CABCOCO1, CADM2, CCDC121, CEP290, CEP97, CFAP52, CIBAR1, CIRBP, COL2A1, COL9A1, COQ7, CRYZL1, DGCR6, DMRTC1B, DNAJB14, DNAJC27, DOT1L, EFCAB7, EFNA5, EID2B, ERBB4, FAM236A, FBLN7, FOLR1, FOXN4, GAS1, GDF11, GLI3, GPA33, HFM1, HSD17B14, ICA1L, IDNK, IFT140, IKZF2, IKZF4, ILDR2, KANK4, KCNJ13, KCNJ4, KIF24, KIF27, LAMP3, LMNTD2, LMO3, LRP2, LRRC1, LRRC23, LY6H, MAEL, MAPK8IP2, MATCAP2, MMRN1, MYOCD, NAPEPLD, NEO1, NFRKB, NFYC, NHLRC2, NLGN1, NPY2R, OLFM3, OTUD1, P4HTM, PALS1, PAQR5, PHF10, PLEKHG4B, PM20D2, PMFBP1, PNISR, PPFIA1, PRRC2B, PRRT2, PRTFDC1, PTOV1, PYGM, RAB11FIP2, RAD9A, RAP2A, RASA4, RASA4B, RBP7, REM2, RFX3, RICTOR, RLIG1, RWDD3, SAXO4, SDK2, SH3TC2, SKIDA1, SLC16A14, SLC25A27, SNCA, SOX6, SPA17, SPAG16, SPATA7, STON2, SYDE2, SYT9, TEKT2, TGFBR3, TLCD4, TMEFF2, TMEM168, TMEM231, TMEM255A, TMEM88, TNFRSF13C, TNN, TNNC1, TNNI1, TOMM20L, TRIM17, TRIQK, TTBK2, UBE2E3, UVRAG, VEPH1, VTN, WDR17, WDR19, WDSUB1, WSCD2, ZBTB37, ZBTB5, ZC3H12B, ZNF214, ZNF266, ZNF345, ZNF517, ZNF606, ZNF737, ZNF780B, ZNF91, ZSCAN18

Column: Table6.XLSX-Cluster_4-gene_id
Caption: Click here for additional data file
Genes (165): ABCA8, ABCC3, ABCC9, ADAMTS15, ADAMTSL3, AHNAK2, AIFM2, AKAP5, ANGPTL4, ANGPTL7, ANXA11, ANXA8L1, AOPEP, APOL2, APOL4, ARHGEF3, ATP10A, ATP8B1, C1QTNF1, C1R, C4A, C4B, CAVIN2, CCIN, CCL2, CCN3, CFI, CLDN2, COL14A1, COL4A3, COL4A4, CPA4, CPT1A, CRISPLD2, CSDC2, CST6, CTSH, DACT2, DGKA, DHRS3, DUSP2, EFEMP1, ELN, EPDR1, EVA1C, FBLN5, FBXL8, FCGRT, FHL2, FILIP1L, FNDC1, FNDC5, FOS, FSTL3, GALNT5, GARRE1, GAS6, GATA6, GDF6, GDPGP1, GLIPR1, GLIS2, GPRC5A, HOXB3, HR, HSPB7, IGFBP3, IGFBP4, IGFL2, IGFL3, IRAG1, KCNE4, KCNMB1, KLF2, KLF9, LEPR, LPGAT1, LRRC32, LTBP1, LTBP3, LXN, MAP3K5, MARCHF2, MEDAG, MFAP2, MFAP5, MFF, MFSD1, MGP, MKX, MLC1, MPPED2, MTMR11, MYH11, MYLK, MYO1C, NAGLU, NFIB, NFIX, NGF, NPAS2, NR1H4, NTF3, OSR1, PADI2, PDK4, PDZD2, PDZRN3, PENK, PGAP4, PLEKHH2, PLEKHH3, PLK2, PLOD2, PLPPR1, PLPPR4, PPP1R3C, PTGER2, PTGIS, PTK2B, PXDNL, RARB, RARRES1, RASSF2, RBP1, RGS4, RGS7BP, RGS9, RIPPLY1, RNF207, ROM1, SBSPON, SCARA3, SEC14L2, SFRP4, SGCG, SGMS2, SIM2, SLC12A8, SLC15A1, SLC15A2, SLC16A12, SLC25A20, SLC25A35, SLC40A1, SLIT3, SPEG, STARD5, STK38, SULF2, SYNJ2, TBC1D2, TCEA3, TGM1, TGM2, THSD4, TINAGL1, TNFSF12, TNNT2, TRAF5, TSLP, VMP1, VSTM2L, ZFP36, ZNF703

Column: Table6.XLSX-Cluster_4-gene_name
Caption: Click here for additional data file
Genes (163): ABCA8, ABCC3, ABCC9, ADAMTS15, ADAMTSL3, AHNAK2, AIFM2, AKAP5, ANGPTL4, ANGPTL7, ANXA11, ANXA8L1, AOPEP, APOL2, APOL4, ARHGEF3, ATP10A, ATP8B1, C1QTNF1, C1R, C4A, C4B, CAVIN2, CCIN, CCL2, CFI, CLDN2, COL14A1, COL4A3, COL4A4, CPA4, CPT1A, CRISPLD2, CSDC2, CST6, CTSH, DACT2, DGKA, DHRS3, DUSP2, EFEMP1, ELN, EPDR1, EVA1C, FBLN5, FBXL8, FCGRT, FHL2, FILIP1L, FNDC1, FNDC5, FOS, FSTL3, GALNT5, GARRE1, GAS6, GATA6, GDF6, GDPGP1, GJC1, GLIPR1, GLIS2, GPRC5A, HOXB3, HR, HSPB7, IGFBP3, IGFBP4, IGFL2, IGFL3, IRAG1, KCNE4, KCNMB1, KLF2, KLF9, LEPR, LPGAT1, LRRC32, LTBP1, LTBP3, LXN, MAP3K5, MEDAG, MFAP2, MFAP5, MFF, MFSD1, MGP, MKX, MLC1, MPPED2, MTMR11, MYH11, MYLK, MYO1C, NAGLU, NFIB, NFIX, NGF, NPAS2, NR1H4, NTF3, OSR1, PADI2, PDK4, PDZD2, PDZRN3, PENK, PGAP4, PLEKHH2, PLEKHH3, PLK2, PLOD2, PLPPR4, PPP1R3C, PTGER2, PTGIS, PTK2B, PXDNL, RARB, RARRES1, RASSF2, RBP1, RGS4, RGS7BP, RGS9, RIPPLY1, RNF207, ROM1, SBSPON, SCARA3, SEC14L2, SFRP4, SGCG, SGMS2, SIM2, SLC12A8, SLC15A1, SLC15A2, SLC16A12, SLC25A20, SLC25A35, SLC40A1, SLIT3, SPEG, STARD5, STK38, SULF2, SYNJ2, TBC1D2, TCEA3, TGM1, TGM2, THSD4, TINAGL1, TNFSF12, TNNT2, TRAF5, TSLP, VMP1, VSTM2L, ZFP36, ZNF703
